Paper: PMC13650432
Source: Rummagene, which extracts columns of genes from supplementary tables. Genes are given as human symbols even where the study used another organism, and not in the table's order.

Column: v1.xml-TABLE_1-Gene
Genes (35): ACE, ACTN3, ADRB2, ADRB3, AGTR2, AMPD1, AQP1, BDKRB2, CDKN1A, CKM, COL5A1, EGLN1, FTO, GABPB1, GALNTL6, HFE, HIF1A, IL6, KDR, MYBPC3, NFATC4, NOS3, NUP210, PPARA, PPARGC1A, PPP3R1, PRDM1, RBFOX1, SPEG, TFAM, TRPM2, TSHR, UCP2, UCP3, VEGFA
